Paper: PMC12213289
Gene lists read by software from the paper's tables and supplementary files (Rummagene). Names were converted to human gene symbols, whatever the organism studied; row order is not kept.

Column: mmc1.xlsx-supplementary_table_1-Unnamed_5
Genes (39): KLF7, SLC39A8, DOT1L, TMEM175, ALDH1A2, FRMD3, APOE, GMIP, RAB3GAP1, ABCA1, CDH12, SERPINA1, SLC6A13, TOMM40, MCM6, CPS1, SLC22A5, TOM1, MTHFR, VSIG10L2, SLCO1B1, SLC16A9, MARCHF8, PEMT, NISCH, PCSK9, PKD2L1, APOC1, PRDM11, TLN2, ANGPTL4, NSRP1, ADH1B, AKR1E2, DPEP1, ZNF521, FN3K, GMDS, ABCG8

Column: mmc1.xlsx-supplementary_table_8-Supplemental_table_8_Table_of_SMR_results_for_potential_drug_target_genes_and_total_body_BMD; mmc1.xlsx-supplementary_table_8-Unnamed_1; mmc1.xlsx-supplementary_table_8-Unnamed_3
Genes (28): TNFSF4, BNC2, SLC9A3, FADS1, ST3GAL1, TNFRSF1A, SNX33, CERS4, CPT2, FBXL17, ARSG, PARP8, LPL, SDK1, AOC1, ADAMTS17, PARD3, SLC22A16, VPS13A, TMEM63C, C1orf50, PLCH1, DOCK7, MSH2, LRRC14, CSMD1, TMEM176B, SLC36A1

Column: mmc1.xlsx-supplementary_table_9-Supplemental_table_9_Table_of_SMR_results_for_potential_drug_target_genes_and_osteopnia; mmc1.xlsx-supplementary_table_9-Unnamed_1; mmc1.xlsx-supplementary_table_9-Unnamed_3
Genes (34): SLC9A3, FBXL17, CAMK4, TNFSF4, DOCK7, MSH2, PDE4D, SLC22A16, SDK1, FADS1, MOV10L1, TMEM63C, TNFRSF1A, SLC36A1, PARP8, LPL, PTPN13, UBAP2L, CSMD1, ST3GAL1, AOC1, PLCH1, BNC2, SNX33, CPT2, SLC22A1, VPS13A, C1orf50, LRRC14, CERS4, ADAMTS17, RNLS, ARSG, PARD3
